Gene lists read by software from the paper's tables and supplementary files (Rummagene). Names were converted to human gene symbols, whatever the organism studied; row order is not kept.

Genes (5): ALDH1A1, NANOG, POU5F1, SOX2, TWIST1
Column: ol-16-05-5525.nxml--Gene; ol-16-05-5525.nxml--Unnamed_0
Caption: in the transcription of these genes with the progression of cervical cancer (Fig. 1, **Table II**)  mRNA expression levels of five stem cell markers in cervical lesions as determined by reverse transcription-quantitative polymerase chain reactionMarkersALDH1A1NANOGOCT4SOX2TWIST1

Paper: PMC6176262
